Source: Rummagene, which extracts columns of genes from supplementary tables. Genes are given as human symbols even where the study used another organism, and not in the table's order.

Genes (17): CHST2, CISH, DTD2, EFEMP1, FAM110C, HACE1, HADH, IGFBP1, IL15, LGI4, MAP6, MTMR4, PDE2A, PYGO1, SALL4, SUPT4H1, TMED6
Column: pgen.1007532.s014.docx-0-Table_S3_List_of_top_25_genes_in_gene-based_association_analysis_in_the_isolated_BA_cohort_1
Caption: EFEMP1 was the top BA-associated gene with empirical P-value estimated as 3.9 × 10−5 (**S3 Table**)  List of top 25 genes in gene-based association analysis in the isolated BA cohort.(DOCX)  Click here for additional data file

Paper: PMC6107291
